Paper: PMC11686180
Gene lists read by software from the paper's tables and supplementary files (Rummagene). Names were converted to human gene symbols, whatever the organism studied; row order is not kept.

Column: 41467_2024_55403_MOESM3_ESM.xlsx-ChIP-seq-Protein
Genes (19): ZNF384 FOXK2 EGR1 ZNF143 MAZ CDC5L MAX SP1 TFDP1 KLF16 BHLHE40 IRF2 KLF1 ELF1 TBP E2F4 CTCF RAD21 VEZF1

Column: 41467_2024_55403_MOESM8_ESM.xlsx-Fig_4b_up-name; 41467_2024_55403_MOESM8_ESM.xlsx-Fig_4b_down-name; 41467_2024_55403_MOESM8_ESM.xlsx-Supplementary_Fig_6b_up-name; 41467_2024_55403_MOESM8_ESM.xlsx-Supplementary_Fig_6b_down-name
Genes (12): MTF2 ZNF143 CDC5L EGR1 TFDP1 VEZF1 CTCF MAZ E2F4 ZFP69B RBAK TFF2

Column: 41467_2024_55403_MOESM8_ESM.xlsx-Fig_4c_up-MAZ; 41467_2024_55403_MOESM8_ESM.xlsx-Supplementary_Fig_6c_up-MAZ
Genes (11): EGR1 ZFP69B TFF2 MTF2 CDC5L VEZF1 TFDP1 RBAK CTCF E2F4 ZNF143

Column: 41467_2024_55403_MOESM8_ESM.xlsx-Fig_4c_down-CTCF; 41467_2024_55403_MOESM8_ESM.xlsx-Supplementary_Fig_6c_down-CTCF
Genes (11): TFDP1 ZFP69B ZNF143 VEZF1 CDC5L TFF2 E2F4 MAZ RBAK EGR1 MTF2
